Source: Rummagene, which extracts columns of genes from supplementary tables. Genes are given as human symbols even where the study used another organism, and not in the table's order.

Genes (254): ANXA11 CHST8 KNL1 POSTN NPAS1 PPP1CC MIS18A CKS1B KDR NCAPG2 NCAPD2 CSGALNACT1 ETS1 SYT1 CDCA7 PAX8 USP44 CDCA3 ZWINT LRFN2 HMCN1 HCRTR2 KCNH3 FBN1 MMP14 SNCB CNTN2 CDC25A CDCA8 LOX PCP4 NRXN2 CCN2 MASTL SCN11A KIF20B CHRNA6 SPP1 NDC80 AURKA CBLN1 OPRM1 LRFN5 GRIN2A ACAN HMGA2 GRIA2 B4GALT1 FAP RCC2 ERCC6L TIMP1 HTR1B RCC1 GJD2 UBE2C SLC1A3 KCNK10 LAMA2 ITGAV UBE2S DSCAML1 KCNQ3 SULF2 ICAM1 SLC1A2 CACNA1B LLGL2 TGFB1 KCNK12 SYT5 KCNJ10 CASZ1 TAC1 GRIK4 CABLES1 CCDC80 BSN GABBR2 CCNB1 CKS2 CCNE1 SYN1 SKA1 CCNB2 GRIK2 SLC1A1 BUB1B HCN4 SLC6A5 PIMREG KIF14 KIF18B COL8A1 CPLX1 SNTG2 VCAM1 PRDX4 SPC25 SNAP91 CACNA1E KIF5A GABRG1 GRIA3 LOXL2 KNTC1 SULF1 KCNH5 TTR HSD17B12 PTTG1 ICAM3 KCNQ4 SLC12A5 CAPG SPC24 CDC25C LATS2 POU6F2 REEP4 GAD2 NHLH2 WEE1 GRM5 NEK2 GRIA1 SPAG5 CDK2 SCN2B CCNA2 HTR2A SSTR1 GRM7 KIFC1 CENPW MMP2 OIP5 AMPH SST ZBTB16 TIMELESS ADAMTS3 HAUS8 MMP9 DSN1 CAPNS1 CDK1 BIRC5 CACNA1S CHEK2 KCNC4 TGFB2 OLFML2A GLRA3 MMP10 GRIN1 KCNA4 GRM1 KCNJ3 COL5A2 MFAP4 KCNG3 KCND2 SGO1 ITGA1 SERPINE1 ITGA4 SPARC COL4A1 NRXN1 PHLDB2 HTRA1 HAPLN4 FBLN5 HTR5A NUF2 TNFRSF11B BUB1 LAMA4 NUP37 KIF11 APBA1 KCNH8 FBXO5 CDCA2 UNC13A TLL1 CDC6 LAMC3 LAMB1 CACNG6 GRIK1 CCNF HELLS GABRB2 CDCA7L CACNA1A GRHL3 CACNA2D2 NCAPG BCAN KCNK3 MAD2L1 NCAPH SMC4 P4HA1 TPX2 GRIN2B ITGB1 MCM5 CD44 HAPLN2 GRIA4 NCAN CACNA1F KCNMB2 SKA3 DMBX1 TACC3 BORA EMILIN1 SGO2 LAMC2 NHLH1 ITGA9 CACNA1H THBS1 MIS18BP1 SCN4A COL1A2 ITGB3BP CDC20 RIT2 NPTX1 CENPE SNAP25 NOVA1 A2M CENPF PENK PNOC CDCA5 RGS14 GAD1 KIF2C CHRNA4 MYO5A DLG2 SACK1D SSTR2 CDCA4 SLC6A1 MATN1 KCNH6
Column: mmc4.xlsx-Abundance-Median-Unnamed_10; mmc4.xlsx-Z-score-Median-Unnamed_10
Caption: See also **Table S3**  Table S3. Summary of Transcriptome Data from the Different Culture Systems, Related to Figure 4

Paper: PMC6094163
